Paper: PMC5587582
Source: Rummagene, which extracts columns of genes from supplementary tables. Genes are given as human symbols even where the study used another organism, and not in the table's order.

Column: 41467_2017_453_MOESM4_ESM.xlsx-gene_prioritization-Ensembl_gene_ID; 41467_2017_453_MOESM4_ESM.xlsx-gene_prioritization-Gene_symbol
Caption: SNPs with MANOVA P < 1×10−5 were run. Results are reported in Supplementary Data **2**  Supplementary Data 2
Genes (29): FUT8, B4GALT1, ELL2, DERL3, UVRAG, FUT3, RFX5, TBX21, GATM, CSRNP1, GSDMB, SQOR, IKZF3, NUB1, TNFRSF13B, MAX, FANCA, SMARCB1, ORMDL3, IKZF1, HIVEP2, API5, PI4KB, ZBTB32, VPREB3, SLC38A10, EDEM1, ST6GAL1, BLOC1S6
